Gene lists read by software from the paper's tables and supplementary files (Rummagene). Names were converted to human gene symbols, whatever the organism studied; row order is not kept.

Genes (856): CDC45, KPNA3, CRISP2, ATP6V1B1, PKP2, CACNA1B, MRPL3, MERTK, SPATA17, FEN1, HPD, SULT6B1, PHKG1, MASTL, TLDC2, TDRD6, CNGA3, MPHOSPH10, ADAMTS19, LAMC1, OR10H4, PHLDB1, GPKOW, SERPINB11, FAM161B, MEP1A, SLC22A14, SLC25A45, CACNA1A, LYST, BIRC3, CDC14A, ZNF469, CCDC171, IRAK1BP1, TRMT9B, SIGIRR, PHKB, SLC27A2, CECR2, SFTPB, FUCA1, DNAI3, SETD1B, MEN1, OXA1L, RIMS2, C6orf141, APOH, NBEA, SIGLEC5, MLH3, PLEKHG4B, ITPRID2, MINDY4, KCNA6, ABO, SH2D2A, ARID2, EP400, ADAT1, IFRD2, SLC25A46, ARHGEF18, APMAP, TAF1B, LMX1B, DNMBP, SERINC3, PRPH, DBR1, FAM217B, REP15, LUZP2, MAN2C1, GPATCH8, ALDH9A1, RNF103, MYCT1, GRIP2, HMCN1, KNDC1, SRP68, PLD2, MRPS23, JPH2, PCDHGB7, APC2, C8orf48, CDK7, HYAL3, FOXQ1, UBAP2, FAM149A, SERPINA12, ROR2, OR1M1, RNF151, ANK2, TMEM38B, ARL13B, OR14C36, ARHGAP22, KIAA0586, VWA8, MKKS, PRRT2, GIN1, SLC67A2, FAM20B, AHNAK, VWF, COG4, IRAG1, CCDC73, VPS13C, FAM89A, MTMR9, TRAPPC12, PPFIBP1, STPG2, FTMT, CLDN23, FNIP1, CYP39A1, ATIC, ABCB4, PZP, RESF1, CEP164, COL2A1, TSKS, CDKL4, SYNE2, KIF3C, BICDL2, ANK3, OR2C1, RPAIN, BTBD9, ACADL, NOSTRIN, OR10G2, CXCL17, LRRC3C, ACTN2, SERPINA5, MAMDC4, MYBBP1A, AHRR, CDC42EP1, VPS37C, SPICE1, PDGFRA, PRKCD, ADARB2, MED16, PHC2, UNC80, MIEF1, SLMAP, THNSL2, SLC27A5, PIPOX, MRPS18C, RREB1, XPO5, FAM186A, DCLRE1A, RASSF7, AARD, FLYWCH2, LAMA2, CTBS, ATAD2, PITRM1, NRIP1, ANAPC2, CCDC146, ARHGEF10, PFKL, EID3, NKD2, BAHCC1, PRUNE2, ABCC6, PATJ, OR8B8, CDS1, PTCRA, CACNA1H, SLC22A9, EFCAB12, ZNF366, DNAH2, JRK, CYLC2, SNAPC1, NPSR1, PCNT, MCC, GORASP1, SMYD3, CCDC185, ASH1L, TACC2, ATOH1, KPRP, NOM1, DIXDC1, SNX7, CTBP2, C18orf54, VPS13A, SHISA2, UNC13C, CDH23, ALG2, ADAMTS17, KAT2B, WNK2, ENPP2, PLEKHG4, TMEM192, BUB1, DRC8, PKD1L2, ZNF444, EMB, BRWD1, TRAPPC5, OR2S2, NOD2, AMOTL2, IFITM10, CRYBG2, DNHD1, KLHL30, CCR5, COA4, TRAPPC8, EVC, NEB, COL14A1, POM121L2, TCP11L2, PDE4DIP, APEX1, OBSCN, GALNTL5, ABCA3, WEE1, CEP152, MYO3A, IFI16, ZNF677, SIGMAR1, IMMT, WDR93, QPCTL, MRI1, DCPS, NTSR2, RNF213, SEMA3G, ANKLE2, CCDC150, ADAMTS4, RPS6KC1, CDH5, CRELD1, GTPBP3, RPP38, ASAP3, HGFAC, HELZ, MUC6, TGFB2, ST6GAL2, E2F8, BCAS4, CSRNP3, SPAM1, FKTN, MUC16, MADD, OR6C65, DNAH17, STK36, SULT1E1, PLXNA2, SPA17, ARHGEF4, TMEM259, DNAH7, MLKL, MUS81, GAS2L3, LRRC19, TMEM255B, CDK15, SCN11A, SERPINB7, FAT3, PDCD4, GTF2B, CES3, MYO10, GNL3L, GOT2, ZNF644, AVPR1A, DCHS2, MICAL1, EBI3, ZNF451, PANX3, NKD1, BPTF, TEPSIN, PPM1N, COL11A1, ZNF282, CDHR1, DOT1L, ZNF428, CYP27A1, JADE1, SLC35A4, ICAM1, FBXW7, ALDH3B1, CCDC154, DNAH3, DMD, FAM91A1, KATNIP, IQGAP2, OTUD6B, PAX8, RABEP1, PSD3, KBTBD13, ADORA2A, RASAL1, DSPP, R3HCC1L, BRMS1, COL21A1, ZNF254, SERGEF, CRNKL1, TMC3, SVEP1, UBR4, SLC6A15, FBXW8, OR4K13, PGAP3, EPOP, RGL4, TRIM54, ITGA10, ATP7B, LCOR, TNFRSF13B, NKPD1, REG3G, C16orf96, FREM2, SLC15A3, APC, KLK2, DSP, TXNDC11, PDE8A, EFS, NPPB, PPARGC1A, EPB42, NUP153, COLGALT2, TRIP11, ADCY4, OR4C13, ZNF138, CHD3, LSM14A, PIK3R6, GJD2, ETV2, NIPAL2, NUMB, TNN, ZNF652, CEACAM18, TNS3, NOPCHAP1, TMEM82, EOGT, CREB3, SYCE1L, MDGA1, DENND4A, PARN, ZNF585A, SLC17A1, MUC1, SIPA1L3, SULT1C3, DDX60L, EEFSEC, ZNF335, CILP, HERC2, SLC60A1, BAZ2A, CYP4V2, VIL1, PRSS57, HDAC5, PLK5, CABP5, RABL6, KIF18B, DNAAF2, HABP2, TAS1R2, AKAP12, WDR43, MGA, SLC46A2, PLA1A, CACHD1, SLX4, CYP1B1, COG1, ALMS1, SLC38A4, SRRM2, GALNT1, ZUP1, TBC1D8B, SF3B2, HAL, SLC7A10, NOL8, RTTN, MYO1A, TLN2, NASP, BRCA2, BMPR2, CHTF18, PEX26, CIT, FBN1, STK10, STARD6, TROAP, KANK2, GATAD2B, NADSYN1, EFR3A, PTK2B, EIPR1, ADRB3, ZNF337, TREML1, PIK3C2A, MAP4K2, ADPRS, TMEM70, RLF, GRIP1, SCLT1, MCM3AP, DSC3, CUEDC2, LYNX1, MAF1, WIPF2, C1GALT1, MAG, MTG2, ZNF836, HS6ST2, RMI1, DNAH1, PDIA2, FAM193B, CITED1, KPNA7, CMA1, AVEN, HSPG2, SPATA13, GTF2E1, TLR1, NBEAL2, TMEM252, CCNE1, TRPM5, P2RX5, POLR1A, MCF2, ARID5A, UNC79, AADACL3, EMC7, TEDC1, ARNT, WDR86, RALY, ZNF407, SEC16B, GJB4, CEP68, PRX, KIF1A, ZG16, RARS2, NPHP4, LAMP1, ERI3, CXCL16, NTRK1, IL40, TYMS, AMER2, SORBS3, ALG12, SETDB1, MYOF, LRRFIP1, SPTY2D1, KCNH3, MYLK, DPRX, RBM23, ZCCHC9, KIF26A, RNF217, MEI1, SREK1, OR13C4, PTCD2, ZNF778, CLDN5, SEL1L2, KLHL33, FOXO1, C9, CNOT3, SNCAIP, TEX36, TM4SF1, SAMD15, MOB3A, DENND5A, ZNHIT3, SNTG2, PARP15, PKHD1L1, NADK2, ANO7, SLC52A1, RBMXL3, PIK3R4, CTR9, IP6K3, TRIO, NAE1, H1-1, AFAP1L1, PROS1, NUBPL, FGD3, CASS4, CFAP97, BICRAL, LTBP3, FCGBP, DCST2, URB1, MCM6, TSPO2, GPC1, CAPN15, NDUFAF4, NCAPH, GPATCH11, ERICH3, ROBO3, ELOA2, GABRE, USP29, SCN3A, ALPL, SBF1, F13B, UBQLN3, ALKBH4, STOML3, TP53BP2, GRIN3B, RTL1, ACADS, PSMG1, OR7C2, POLL, ZFHX4, GBP2, LNX1, ENTPD5, HMGN1, RIOK2, KDR, ZNF649, MYADML2, PKD1L3, PEX1, LRRC8E, IGSF1, WFS1, ZCWPW2, TRMT2A, DAB2, OSBP2, CENPC, RAX, STAT2, OR1G1, GIPR, KDM8, TOR3A, DDX24, AP5Z1, KLHL29, KASH5, PLCL2, ZNF71, LIMS2, LKAAEAR1, SLC13A1, NBAS, IL31RA, LCMT2, TMEM132B, PPFIA4, OR52E6, BATF2, FAM107B, WDR24, ANKRD23, CTDP1, TBCEL, PPOX, STEAP3, MYH6, ZSCAN26, CDH19, SMIM24, CCDC175, PACRGL, OR6C3, SPATA31E1, PLXNB1, SAMD8, ZNF646, CACNA2D1, MAGEC1, KLK3, ADAMTSL1, PCDHGB6, FAM171B, CTSV, PPL, DHX30, FAT1, OR2Y1, ERMP1, VNN2, LXN, NDC1, LAMA5, PACC1, KLHL10, GRID2IP, SNRNP48, RAB5IF, MAP10, TMEM242, SDK1, TBC1D32, TECTA, ADGRE1, GPR174, SOWAHB, TRPM7, DNAH14, HUS1B, ACSM5, HYDIN, FASN, ACTL6A, SFRP5, SH2D3A, ASB18, TRAPPC10, STAB2, SEC16A, TMEM131L, OGG1, CCDC86, SPATA9, LPIN1, ADRM1, DISP3, RBM15, ADAM33, COL12A1, SVIL, SMAP1, FAAH, DNAH10, ADD2, ZNF480, AFG1L, GYS2, NGEF, TONSL, DIP2C, C8orf74, MZF1, TMEM117, JADE2, RHOBTB3, AGO4, SPTB, ADGRL4, BRD1, ADRB1, REXO1, OR5J2, HSD17B1, SPEN, DOCK1, OR5H15, ZNF214, ZBED4, RNF126, LRRC15, SLC16A8, SCARF2, PEX3, PROZ, IQSEC3, B3GLCT, BTC, FBXO22, SAMD9, TET2, UTP4, ANKRD50, KRT34, ARMC5, DOCK6, ZNF541, DSTYK, ADARB1, ZNF251, RP1L1, NTN5, MAGEL2, LRRC36, SCRIB, FOXN1, PTPRT, TEP1, CDH24, ARMC2, GNAS, RUFY4, LCN15, SELENOO, SLC22A5, CD274, HKDC1, NCAPH2, FBXL22, GPR3, EPS8, CARD10, ADAM19, SUCLG1, LGALS3, SCMH1, DMAC2, PIWIL3, ABCC3, PI16, RUSF1, ZNF222, RBM12B, CALCB, GGN, OR51V1, LRP4, NPHS1, ELF2, C1orf185, TDRD9, DHX35, CLDN14, HSPA4, MSLN, HCRTR1, IFT81, TTF2, ZNF304, LZTS1, NEU3, PRDX5, TJP2, PRTG, MUC15, USH2A, LOC728392, URM1, ANGPTL7, CRAT, SOWAHC, PROSER3, CLU, TCEA3, CEP290, ZNF684, CALHM1, SACK1C, EPYC, UBXN11, NOTCH2, MAGIX, CLDN19, COL6A1, SLC36A2, TMEM231, VWA3B, CRIM1, DDX54, TANK, PSME4, CWF19L2, TRIM17, ANKRD33
Column: 12863_2015_177_MOESM1_ESM.xls-Sheet1-Gene

Genes (7): IFITM10, ABCB4, FBXO22, CACNA2D1, TRIM54, SPAM1, CEP164
Column: 12863_2015_Article_177.pdf-2-Gene

Paper: PMC4342200
